Paper: PMC13771657
Source: Rummagene, which extracts columns of genes from supplementary tables. Genes are given as human symbols even where the study used another organism, and not in the table's order.

Column: ADVS-9999-e78700-s001.xlsx-Table_1-Supplementary_Table_1_The_list_of_oligonucleotides_in_this_paper
Genes (10): ALB, APOA1, CBX5, EPCAM, FGA, GAPDH, KRT19, SOX9, USP14, WDR76

Column: ADVS-9999-e78700-s001.xlsx-Table_2-Unnamed_14
Genes (1183): ABCC4, ABHD11, ABHD12, ABHD17C, ABHD2, ABRAXAS2, ABTB2, ACOT11, ACSF3, ACSM6, ACSS1, ACTB, ACTBL2, ACTG1, ACTL7B, ACTN4, ACTR3B, ACTR3C, ACY1, ADAM33, ADAMTS15, ADAMTS17, ADAMTS9, ADARB1, ADCY7, ADCY9, ADGRB1, ADGRB2, ADGRF1, ADGRV1, ADRB1, ADSL, AFAP1L2, AGFG2, AGTPBP1, AGXT2, AHCYL1, AHNAK2, AHR, AIPL1, AKAP4, AKAP5, AKIRIN2, AKTIP, ALCAM, ALDH3A1, ALDOB, ALG2, ALG9, ALKBH3, ALKBH8, ALPP, ALS2, ALS2CL, AMD1, ANKFN1, ANKRD1, ANKRD13C, ANKRD26, ANKRD33B, ANO2, ANXA8, AOC1, AOPEP, AP3S2, AP5Z1, APC, APLN, APP, APPL1, APPL2, AQP9, AREG, ARFGAP2, ARHGAP1, ARHGAP45, ARHGDIA, ARHGEF16, ARHGEF18, ARID3C, ARID5B, ARK2C, ARL1, ARL5B, ARPIN-AP3S2, ARSB, ARSG, ART4, ASAP1, ASB13, ASB4, ASB6, ASPHD2, ASXL2, ATG16L1, ATG5, ATP2A2, ATP2B3, ATP5F1A, ATP5MC1, ATP5MG, ATP5PF, ATP6V0D1, ATP6V1B2, ATRN, ATXN10, AVPI1, AXIN1, B3GALT2, B3GALT4, BACH2, BAG4, BAIAP2L1, BASP1, BATF2, BAZ2B, BBS1, BCAR3, BCDIN3D, BCL11A, BCL11B, BEST3, BHLHE41, BIRC3, BLTP2, BMP4, BRIP1, BRSK2, BTNL3, C10orf88, C10orf90, C12orf57, C12orf75, C19orf33, C1QL4, C1QTNF8, C20orf202, C2orf68, C4orf50, C9orf72, CABP1, CADM3, CALD1, CAMK2D, CAMK2G, CAMKK1, CAMKV, CAMTA1, CAPSL, CARMIL1, CAVIN1, CBX7, CCDC125, CCDC179, CCDC182, CCDC183, CCDC3, CCDC59, CCDC80, CCDC83, CCL28, CCM2L, CCN1, CCNG2, CCNJL, CCSER2, CCT5, CCZ1, CD160, CD24, CDAN1, CDC42BPA, CDC42EP4, CDC50B, CDCP1, CDH22, CDH5, CDHR1, CDKN2AIP, CDKN3, CDX1, CEACAM16, CEACAM6, CEACAM8, CEBPG, CEBPZOS, CEP112, CEP63, CEP68, CERS1, CFAP298, CFAP90, CFAP95, CGGBP1, CHCHD1, CHD7, CHMP1B, CHORDC1, CHRM1, CHST5, CIMIP2C, CIROZ, CLDN18, CLDN4, CLINT1, CLPTM1L, CLTCL1, CMBL, CMTM3, CMTM4, CNEP1R1, CNPY4, CNTNAP5, COA5, COBL, COL13A1, COL14A1, COL26A1, COL5A1, COLEC12, COMMD4, COMMD9, COQ7, COQ8B, CORIN, CORO2B, COX16, COX7A1, CPEB4, CPLX2, CPXM2, CRABP2, CREB3L1, CRIM1, CRY1, CRYBB3, CSK, CSTF2T, CTAGE1, CTDSP1, CTIF, CTLA4, CTNNB1, CTSZ, CTTN, CWC15, CWF19L1, CWF19L2, CWH43, CXCL17, CYB5D2, CYB5R1, CYP1A1, CYP1B1, CYP26C1, CYP2J2, CYP4F12, CYP8B1, CYRIA, CYSLTR2, CYTH1, CYTH3, DAB2, DAD1, DCAF1, DCAF10, DCDC2, DCTN1, DDHD1, DEDD2, DEFB103B, DEFB131B, DENND2C, DENND3, DGCR6L, DGKD, DHFR2, DHRS12, DHRS3, DHX57, DIDO1, DIP2B, DIP2C, DLC1, DLGAP4, DNAAF10, DNAAF3, DNAH5, DNAJA2, DNAJB12, DNAJB6, DNM1, DOCK1, DPM1, DRD1, DUS1L, DUX4, DVL3, DYNC2I2, EBF4, ECE1, EDN1, EEF1E1, EFCAB10, EFHD1, EFR3A, EFTUD2, EGR1, EHBP1, EHD2, EIF2S1, EIF2S2, EIF3D, EIF3E, EIF3F, EIF3H, EIF4A2, EIF4G3, ELAC2, ELF1, ELMO1, ELP3, EMC7, EMC9, EMX2, ENC1, ENGASE, EPB41L2, EPDR1, EPHA2, EPHB2, EPS15L1, EPX, ERLEC1, ETFB, ETS2, ETV4, EXOC3, EXOSC9, FADD, FAM107A, FAM110C, FAM111A, FAM167A, FAM171A1, FAM217B, FAM221A, FAM25G, FAM3B, FAM3D, FAM53C, FAM78B, FAM9C, FAR2, FBLIM1, FBXO15, FBXO17, FBXW10B, FCAMR, FDFT1, FGD3, FGF2, FGFBP2, FHL2, FICD, FIG4, FIRRM, FKBP2, FLT1, FMO5, FOS, FOXC1, FOXC2, FOXK1, FOXN3, FOXN4, FRMD4A, FRMD6, FRS2, FSCN1, FTL, FTO, FYB1, FZD1, GABARAPL2, GAD1, GAL3ST1, GALE, GALNT5, GAREM1, GARNL3, GATD3, GCOM1, GDF7, GDPD5, GEMIN7, GGT5, GIMAP8, GINS2, GIP, GJB2, GLDN, GLIS2, GLP1R, GLRX, GLRX5, GLS, GNA11, GNA12, GNA13, GNB5, GNLY, GNPDA1, GOLGA6D, GOLT1A, GOPC, GP1BB, GPATCH3, GPD2, GPR151, GPR183, GPR26, GPR35, GPS1, GPX1, GPX8, GRAMD1C, GRB10, GRIN2B, GSDMA, GSE1, GSN, GTF2A1L, GTF2IRD2, GTF3C3, H2AZ2, H2BC12L, HAAO, HAPSTR1, HARS1, HAS2, HAS3, HBA2, HCCS, HCN1, HDAC11, HDAC7, HDHD5, HELQ, HES4, HHAT, HIC2, HIVEP2, HLF, HM13, HMGB1, HMHB1, HMSD, HNF4A, HNRNPD, HNRNPL, HOXA3, HSD17B4, HSD3B1, HSPA4, HSPA4L, HSPBAP1, HTR1F, ICA1L, ICAM5, ICMT, ID1, IFFO2, IGF1R, IGF2BP2, IGFBP3, IL17D, IL22RA1, IL33, ING1, INHBB, INO80C, INPP4B, INSIG1, IPO8, IQSEC3, IRAK4, IRF2BP2, IRS1, IRX1, IRX5, ISM1, ISY1-RAB43, ITGA1, ITGA6, ITGAD, ITGB5, ITPK1, ITPR2, ITPRID2, JAKMIP3, JARID2, JPH2, JPH4, JUN, JUP, KAZN, KCMF1, KCNH2, KCNIP4, KDM5A, KIAA0040, KIAA1549, KIF1B, KIF3C, KIT, KLF5, KLF9, KLHL29, KLK1, KLK6, KLRG2, KMT2B, KMT5B, KPNA6, KRIT1, KRT15, KRT20, KRT5, KRT80, LAMA3, LAMB1, LAMP1, LAPTM4A, LARGE1, LDHAL6B, LEMD2, LGALS3, LGALS9, LGMN, LGR6, LHX4, LHX5, LLPH, LMAN1, LMNA, LOC102724023, LOC102724428, LOC102724594, LONRF2, LORICRIN, LOXHD1, LOXL2, LRFN2, LRFN4, LRMDA, LRRC20, LRRC38, LRRC4, LRRC47, LRRFIP1, LSM14A, LSM3, LSM5, LTBP4, LYPD1, LYRM9, LYZL1, LZTS1, MAB21L3, MACROH2A1, MAD1L1, MAGI1, MAMSTR, MAN1A1, MAN1C1, MAPK4, MATCAP1, MCF2L, MCM8, MCPH1, MDFIC2, MDH1, ME2, MEF2A, MEGF9, MEP1B, METTL21C, MFAP3, MFNG, MFSD1, MGLL, MICAL2, MIS18A, MISP, MKI67, MLF2, MLNR, MMP17, MN1, MOGAT2, MOK, MPC1, MPRIP, MRAS, MRFAP1, MRFAP1L1, MRLN, MRPL13, MRPL19, MRPL20, MRPL30, MRPL36, MRPS24, MRPS5, MRTO4, MS4A10, MS4A18, MT2A, MTA1, MTCL2, MTDH, MTMR10, MTMR6, MTNR1A, MTRF1, MTUS1, MVB12B, MYBL1, MYCBP2, MYL2, MYO10, MYO15B, MYO1C, MYO7A, N4BP1, NAA15, NAA20, NARS1, NAT1, NAV2, NBPF1, NCEH1, NCKAP5L, NCOR2, NCR3, NDUFA5, NDUFAF1, NDUFC2-KCTD14, NDUFS4, NDUFS5, NECAP2, NEDD4L, NEDD9, NEK5, NELL2, NEMP2, NEU3, NFASC, NFIA, NGF, NIBAN3, NIF3L1, NIP7, NKD2, NLRP11, NOC2L, NOLC1, NOMO2, NOSTRIN, NPPB, NPR3, NPTXR, NPY, NR1H3, NR2F2, NRAP, NRARP, NRP1, NRXN3, NSD1, NSG2, NT5C1A, NTMT1, NTRK2, NUAK1, NUAK2, NUP155, NUP43, NXPH4, OAS2, OAZ2, OGDH, OLFM1, ONECUT2, ONECUT3, OPA3, OR2A14, OR2S2, OR5K2, OSBPL11, OSBPL8, OTUD7B, OTULINL, P3H4, PACSIN2, PADI2, PAIP2B, PALM2AKAP2, PAMR1, PANX1, PAPOLA, PARPBP, PCBP3, PCCA, PCDH7, PCDH8, PCDHB1, PCGF3, PDCD10, PDCD5, PDE2A, PDE4A, PDGFC, PDGFRA, PDPK1, PDZD2, PDZK1IP1, PELI1, PELI2, PFDN1, PGAM4, PGAP1, PGK1, PGM2L1, PGPEP1L, PHC2, PHKB, PHLDA1, PHLDB2, PHLPP1, PHYKPL, PIK3CB, PIK3R3, PIK3R4, PIMREG, PIWIL3, PKD1L2, PLA2G1B, PLAUR, PLB1, PLCB4, PLCG2, PLEKHB2, PLEKHF1, PLEKHG1, PLEKHG3, PLEKHG4B, PLEKHG6, PLEKHM3, PLLP, PLXNA2, PMFBP1, PNMA1, POF1B, POMGNT2, POU4F3, PPARA, PPARGC1B, PPEF2, PPFIBP2, PPM1H, PPP1R14D, PPP1R18, PPP1R1B, PPP1R37, PPP6C, PPY, PRAG1, PRDM1, PRDM11, PREP, PREX1, PRKAG2, PRKAR1A, PROC, PRODH2, PRPH, PRR12, PRRT1B, PRSS23, PSMD14, PSMD7, PTBP1, PTCH2, PTCHD4, PTGER4, PTGR1, PTGS1, PTK6, PTMA, PTMS, PTP4A1, PTPN1, PTPN14, PTPN20, PTPRN2, PTTG1, PUM3, PWP2, RAB10, RAB23, RAB27B, RAB29, RAB3B, RAD51B, RAD9A, RAE1, RAI14, RALGDS, RAMAC, RANBP6, RAP2A, RAPGEF1, RAPGEF5, RARS1, RASA2, RASSF3, RASSF8, RB1CC1, RBFOX2, RBFOX3, RBM17, RBM34, RBM47, RBM6, RBSN, RCAN1, RECK, RESF1, RETREG1, RGMA, RGPD5, RGS20, RGS9, RHCG, RHO, RHOT1, RICTOR, RILPL2, RMI2, RND1, RNF111, RNF185, RNF220, RNF227, RNF43, RNF6, RNF8, RNH1, ROPN1, RPE65, RPP30, RPS13, RPS14, RPS19, RPS7, RRAS, RRP36, RTF1, RTKN, RTN4, RTN4IP1, RTRAF, RUNX2, RYBP, S100A10, S100A16, S100A2, S1PR1, S1PR3, SAMD4A, SAR1B, SAV1, SC5D, SCAP, SCEL, SCFD2, SCGB1A1, SCRN3, SEC22B, SEC24A, SEL1L, SEMA4G, SEPTIN9, SERP2, SERPINA11, SERPINA4, SERPINB5, SFMBT1, SFSWAP, SGF29, SGK3, SH2D3A, SH3BP4, SH3RF2, SH3RF3, SH3TC2, SH3YL1, SHOC1, SIAH3, SIGLEC14, SIGLEC6, SIPA1L1, SIPA1L2, SIRT6, SIX2, SIX5, SLC12A7, SLC13A4, SLC14A2, SLC1A3, SLC1A7, SLC23A2, SLC2A7, SLC2A8, SLC2A9, SLC34A2, SLC35D4, SLC37A1, SLC38A7, SLC38A8, SLC39A11, SLC39A8, SLC44A3, SLC45A3, SLC47A1, SLC4A11, SLC52A3, SLC6A18, SLC6A20, SLC6A9, SLC7A8, SLC9A8, SLCO2A1, SLF1, SLX9, SMARCD3, SMIM17, SMIM26, SMIM48, SMPD1, SMUG1, SMYD2, SMYD3, SNN, SNORC, SNX13, SNX25, SNX4, SNX6, SOCS2, SORBS1, SORBS3, SORL1, SOWAHB, SOX4, SOX6, SP1, SP100, SPACA6, SPACA7, SPATA7, SPHK1, SPNS3, SPON1, SPRING1, SPTBN4, SQLE, SRRM3, SRSF10, SSB, SSPN, SSTR5, SSUH2, ST3GAL4, ST8SIA6, STARD5, STEAP3, STK3, STMN4, STRIT1, STRN4, STT3B, STX18, STXBP6, SUPT20H, SUPT7L, SURF4, SUSD2, SVOP, SWAP70, SYCE1L, SYDE2, SYNDIG1, SYNM, SYPL1, SYT13, SYT15B, TAF1C, TAGLN2, TARBP1, TAS1R2, TAS2R1, TASOR2, TATDN1, TBC1D3B, TBC1D8, TBR1, TBX3, TCEA2, TEAD3, TENT5A, TEX14, TEX2, TEX44, TEX53, TFCP2L1, TFDP1, TFIP11, TGFBR3, THAP12, THBS1, THOC3, THY1, TIMCC, TINAGL1, TIPRL, TLCD1, TLCD5, TLDC2, TLR5, TLR9, TM9SF2, TMA16, TMBIM6, TMC1, TMCC2, TMEM119, TMEM141, TMEM184A, TMEM208, TMEM216, TMEM222, TMEM230, TMEM248, TMEM35B, TMEM52, TMEM54, TNFAIP8, TNIP3, TNNC1, TNPO1, TNPO2, TOB2, TOMM20L, TOMM7, TP53I11, TP63, TPBGL, TPM4, TPRKB, TRADD, TRAM1, TRANK1, TREX1, TRIB1, TRIM56, TRIM9, TRIO, TRIT1, TRMU, TRPM3, TRPM6, TSEN2, TSLIG2, TSLIG3B, TSPAN14, TSPAN2, TTC23L, TTC32, TTC34, TTLL7, TUBB4B, TUBGCP2, TXNRD2, UBA3, UBE2V1, UBE3A, UBIAD1, UBR3, UBXN1, UBXN8, UGGT1, ULK2, UMPS, UNC13D, UPF3A, UQCC6, USP10, USP16, USP30, USPL1, UXS1, VDAC2, VGLL4, VMA22, VOPP1, VPS16, VPS54, VPS8, VRK2, VSX2, VTA1, WASF3, WDR70, WNT10B, WWC1, WWC2, WWOX, XIRP2, XRCC5, YAF2, YIPF4, YJEFN3, YY1, ZBED1, ZBTB18, ZBTB24, ZBTB26, ZBTB34, ZBTB46, ZC3HC1, ZCCHC17, ZCCHC2, ZDHHC11B, ZFAND3, ZFC3H1, ZFP14, ZFP30, ZG16B, ZMAT4, ZMAT5, ZMIZ1, ZMPSTE24, ZNF185, ZNF214, ZNF221, ZNF281, ZNF287, ZNF317, ZNF343, ZNF404, ZNF45, ZNF518A, ZNF529, ZNF564, ZNF608, ZNF609, ZNF622, ZNF662, ZNF699, ZNF705G, ZNF706, ZNF771, ZNF778, ZNF780B, ZNF793, ZNF850, ZNHIT3, ZP3, ZSCAN4, ZSWIM6

Column: ADVS-9999-e78700-s001.xlsx-Table_2-Unnamed_15
Genes (1184): ABCC4, ABHD11, ABHD12, ABHD17C, ABHD2, ABRAXAS2, ABTB2, ACOT11, ACSF3, ACSM6, ACSS1, ACTB, ACTBL2, ACTG1, ACTL7B, ACTN4, ACTR3B, ACTR3C, ACY1, ADAM33, ADAMTS15, ADAMTS17, ADAMTS9, ADARB1, ADCY7, ADCY9, ADGRB1, ADGRB2, ADGRF1, ADGRV1, ADRB1, ADSL, AFAP1L2, AGFG2, AGTPBP1, AGXT2, AHCYL1, AHNAK2, AHR, AHRR, AIPL1, AKAP4, AKAP5, AKIRIN2, AKTIP, ALCAM, ALDH3A1, ALDOB, ALG2, ALG9, ALKBH3, ALKBH8, ALPP, ALS2, ALS2CL, AMD1, ANKFN1, ANKRD1, ANKRD13C, ANKRD26, ANKRD33B, ANO2, ANXA8, AOC1, AOPEP, AP3S2, AP5Z1, APC, APLN, APP, APPL1, APPL2, AQP9, AREG, ARFGAP2, ARHGAP1, ARHGAP45, ARHGDIA, ARHGEF16, ARHGEF18, ARID3C, ARID5B, ARK2C, ARL1, ARL5B, ARPIN-AP3S2, ARSB, ARSG, ART4, ASAP1, ASB13, ASB4, ASB6, ASPHD2, ASXL2, ATG16L1, ATG5, ATP2A2, ATP2B3, ATP5F1A, ATP5MC1, ATP5MG, ATP5PF, ATP6V0D1, ATP6V1B2, ATRN, ATXN10, AVPI1, AXIN1, B3GALT2, B3GALT4, BACH2, BAG4, BAIAP2L1, BASP1, BATF2, BAZ2B, BBS1, BCAR3, BCDIN3D, BCL11A, BCL11B, BEST3, BHLHE41, BIRC3, BLTP2, BMP4, BRIP1, BRSK2, BTNL3, C10orf88, C10orf90, C12orf57, C12orf75, C19orf33, C1QL4, C1QTNF8, C20orf202, C2orf68, C4orf50, C9orf72, CABP1, CADM3, CALD1, CAMK2D, CAMK2G, CAMKK1, CAMKV, CAMTA1, CAPSL, CARMIL1, CAVIN1, CBX7, CCDC125, CCDC179, CCDC182, CCDC183, CCDC3, CCDC59, CCDC80, CCDC83, CCDC92B, CCL28, CCM2L, CCN1, CCNG2, CCNJL, CCSER2, CCT5, CCZ1, CD160, CD24, CDAN1, CDC42BPA, CDC42EP4, CDC50B, CDCP1, CDH22, CDH5, CDHR1, CDKN2AIP, CDKN3, CDX1, CEACAM16, CEACAM6, CEACAM8, CEBPG, CEBPZOS, CEP112, CEP63, CEP68, CERS1, CFAP298, CFAP90, CFAP95, CGGBP1, CHCHD1, CHD7, CHMP1B, CHORDC1, CHRM1, CHST5, CIMIP2C, CIROZ, CLDN18, CLDN4, CLINT1, CLPTM1L, CLTCL1, CMBL, CMTM3, CMTM4, CNEP1R1, CNPY4, CNTNAP5, COA5, COBL, COL13A1, COL14A1, COL26A1, COL5A1, COLEC12, COMMD4, COMMD9, COQ7, COQ8B, CORIN, CORO2B, COX16, COX7A1, CPEB4, CPLX2, CPXM2, CRABP2, CREB3L1, CRIM1, CRY1, CRYBB3, CSK, CSTF2T, CTAGE1, CTDSP1, CTIF, CTLA4, CTNNB1, CTSZ, CTTN, CWC15, CWF19L1, CWF19L2, CWH43, CXCL17, CYB5D2, CYB5R1, CYP1A1, CYP1B1, CYP26C1, CYP2J2, CYP4F12, CYP8B1, CYRIA, CYSLTR2, CYTH1, CYTH3, DAB2, DAD1, DCAF1, DCAF10, DCDC2, DCTN1, DDHD1, DEDD2, DEFB103B, DEFB131B, DENND2C, DENND3, DGCR6L, DGKD, DHFR2, DHRS12, DHRS3, DHX57, DIDO1, DIP2B, DIP2C, DLC1, DLGAP4, DNAAF10, DNAAF3, DNAH5, DNAJA2, DNAJB12, DNAJB6, DNM1, DOCK1, DPM1, DRD1, DUS1L, DUX4, DVL3, DYNC2I2, EBF4, ECE1, EDN1, EEF1E1, EFCAB10, EFHD1, EFR3A, EFTUD2, EGR1, EHBP1, EHD2, EIF2S1, EIF2S2, EIF3D, EIF3E, EIF3F, EIF3H, EIF4A2, EIF4G3, ELAC2, ELF1, ELMO1, ELP3, EMC7, EMC9, EMX2, ENC1, ENGASE, EPB41L2, EPDR1, EPHA2, EPHB2, EPS15L1, EPX, ERLEC1, ETFB, ETS2, ETV4, EXOC3, EXOSC9, FADD, FAM107A, FAM110C, FAM111A, FAM167A, FAM171A1, FAM217B, FAM221A, FAM25G, FAM3B, FAM3D, FAM53C, FAM78B, FAM9C, FAR2, FBLIM1, FBXO15, FBXO17, FBXW10B, FCAMR, FDFT1, FGD3, FGF2, FGFBP2, FHL2, FICD, FIG4, FIRRM, FKBP2, FLT1, FMO5, FOS, FOXC1, FOXC2, FOXK1, FOXN3, FOXN4, FOXO6, FRMD4A, FRMD6, FRS2, FSCN1, FTL, FTO, FYB1, FZD1, GABARAPL2, GAD1, GAL3ST1, GALE, GALNT5, GAREM1, GARNL3, GATD3, GCOM1, GDF7, GDPD5, GEMIN7, GGT5, GIMAP8, GINS2, GIP, GJB2, GLDN, GLIS2, GLP1R, GLRX, GLRX5, GLS, GNA11, GNA12, GNA13, GNB5, GNLY, GNPDA1, GOLGA6D, GOLT1A, GOPC, GP1BB, GPATCH3, GPD2, GPR151, GPR183, GPR26, GPR35, GPS1, GPX1, GPX8, GRAMD1C, GRB10, GRIN2B, GSDMA, GSE1, GSN, GTF2A1L, GTF2IRD2, GTF3C3, H2AC19, H2AZ2, H2BC12L, HAAO, HAPSTR1, HARS1, HAS2, HAS3, HBA2, HCCS, HCN1, HDAC11, HDAC7, HDHD5, HELQ, HES4, HHAT, HIC2, HIVEP2, HLF, HM13, HMGB1, HMHB1, HMSD, HNF4A, HNRNPD, HNRNPL, HOXA3, HSD17B4, HSD3B1, HSPA4, HSPA4L, HSPBAP1, HTR1F, ICA1L, ICAM5, ICMT, ID1, IFFO2, IGF1R, IGF2BP2, IGFBP3, IL17D, IL22RA1, IL33, ING1, INHBB, INO80C, INPP4B, INSIG1, IPO8, IQSEC3, IRAK4, IRF2BP2, IRS1, IRX1, IRX5, ISM1, ISY1-RAB43, ITGA1, ITGA6, ITGAD, ITGB5, ITPK1, ITPR2, ITPRID2, JAKMIP3, JARID2, JPH2, JPH4, JUN, JUP, KAZN, KCMF1, KCNH2, KCNIP4, KDM5A, KIAA0040, KIAA1549, KIF1B, KIF3C, KIT, KLF5, KLF9, KLHL29, KLK1, KLK6, KLRG2, KMT2B, KMT5B, KPNA6, KRIT1, KRT15, KRT20, KRT5, KRT80, LAMA3, LAMB1, LAMP1, LAPTM4A, LARGE1, LDHAL6B, LEMD2, LGALS3, LGALS9, LGMN, LGR6, LHX4, LHX5, LLPH, LMAN1, LMNA, LOC102724594, LONRF2, LOXHD1, LOXL2, LRFN2, LRFN4, LRMDA, LRRC20, LRRC38, LRRC4, LRRC47, LRRFIP1, LSM14A, LSM3, LSM5, LTBP4, LYPD1, LYRM9, LYZL1, LZTS1, MAB21L3, MACROH2A1, MAD1L1, MAGI1, MAMSTR, MAN1A1, MAN1C1, MAPK4, MATCAP1, MCF2L, MCM8, MCPH1, MDFIC2, MDH1, ME2, MEF2A, MEGF9, MEP1B, METTL21C, MFAP3, MFNG, MFSD1, MGLL, MICAL2, MIS18A, MISP, MKI67, MLF2, MLNR, MMP17, MN1, MOGAT2, MOK, MPC1, MPRIP, MRAS, MRFAP1, MRFAP1L1, MRLN, MRPL13, MRPL19, MRPL20, MRPL30, MRPL36, MRPS24, MRPS5, MRTO4, MS4A10, MS4A18, MT2A, MTA1, MTCL2, MTDH, MTMR10, MTMR6, MTNR1A, MTRF1, MTUS1, MVB12B, MYBL1, MYCBP2, MYL2, MYO10, MYO15B, MYO1C, MYO7A, N4BP1, NAA15, NAA20, NARS1, NAT1, NAV2, NBPF1, NCEH1, NCKAP5L, NCOR2, NCR3, NDUFA5, NDUFAF1, NDUFC2-KCTD14, NDUFS4, NDUFS5, NECAP2, NEDD4L, NEDD9, NEK5, NELL2, NEMP2, NEU3, NFASC, NFIA, NGF, NIBAN3, NIF3L1, NIP7, NKD2, NLRP11, NOC2L, NOLC1, NOMO2, NOSTRIN, NPPB, NPR3, NPTXR, NPY, NR1H3, NR2F2, NRAP, NRARP, NRP1, NRXN3, NSD1, NSG2, NT5C1A, NTMT1, NTRK2, NUAK1, NUAK2, NUP155, NUP43, NXPH4, OAS2, OAZ2, OGDH, OLFM1, ONECUT2, ONECUT3, OPA3, OR2A14, OR2S2, OR5K2, OSBPL11, OSBPL8, OTUD7B, OTULINL, P3H4, PACSIN2, PADI2, PAIP2B, PALM2AKAP2, PAMR1, PANX1, PAPOLA, PARPBP, PCBP3, PCCA, PCDH7, PCDH8, PCDHB1, PCGF3, PDCD10, PDCD5, PDE2A, PDE4A, PDGFC, PDGFRA, PDPK1, PDZD2, PDZK1IP1, PELI1, PELI2, PFDN1, PGAM4, PGAP1, PGK1, PGM2L1, PGPEP1L, PHC2, PHKB, PHLDA1, PHLDB2, PHLPP1, PHYKPL, PIK3CB, PIK3R3, PIK3R4, PIMREG, PIWIL3, PKD1L2, PLA2G1B, PLAUR, PLB1, PLCB4, PLCG2, PLEKHB2, PLEKHF1, PLEKHG1, PLEKHG3, PLEKHG4B, PLEKHG6, PLEKHM3, PLLP, PLXNA2, PMFBP1, PNMA1, POF1B, POMGNT2, POU4F3, PPARA, PPARGC1B, PPEF2, PPFIBP2, PPM1H, PPP1R14D, PPP1R18, PPP1R1B, PPP1R37, PPP6C, PPY, PRAG1, PRDM1, PRDM11, PREP, PREX1, PRKAG2, PRKAR1A, PROC, PRODH2, PRPH, PRR12, PRRT1B, PRSS23, PSMD14, PSMD7, PTBP1, PTCH2, PTCHD4, PTGER4, PTGR1, PTGS1, PTK6, PTMA, PTMS, PTP4A1, PTPN1, PTPN14, PTPN20, PTPRN2, PTTG1, PUM3, PWP2, RAB10, RAB23, RAB27B, RAB29, RAB3B, RAD51B, RAD9A, RAE1, RAI14, RALGDS, RAMAC, RANBP6, RAP2A, RAPGEF1, RAPGEF5, RARS1, RASA2, RASSF3, RASSF8, RB1CC1, RBFOX2, RBFOX3, RBM17, RBM34, RBM47, RBM6, RBSN, RCAN1, RECK, RESF1, RETREG1, RFLNA, RGMA, RGPD5, RGS20, RGS9, RHCG, RHO, RHOT1, RICTOR, RILPL2, RMI2, RND1, RNF111, RNF185, RNF220, RNF227, RNF43, RNF6, RNF8, RNH1, ROPN1, RPE65, RPP30, RPS13, RPS14, RPS19, RPS7, RRAS, RRP36, RTF1, RTKN, RTN4, RTN4IP1, RTRAF, RUNX2, RYBP, S100A10, S100A16, S100A2, S1PR1, S1PR3, SAMD4A, SAR1B, SAV1, SC5D, SCAP, SCEL, SCFD2, SCGB1A1, SCRN3, SEC22B, SEC24A, SEL1L, SEMA4G, SEPTIN9, SERP2, SERPINA11, SERPINA4, SERPINB5, SFMBT1, SFSWAP, SGF29, SGK3, SH2D3A, SH3BP4, SH3RF2, SH3RF3, SH3TC2, SH3YL1, SHOC1, SIAH3, SIGLEC14, SIGLEC6, SIPA1L1, SIPA1L2, SIRT6, SIX2, SIX5, SLC12A7, SLC13A4, SLC14A2, SLC1A3, SLC1A7, SLC23A2, SLC2A7, SLC2A8, SLC2A9, SLC34A2, SLC35D4, SLC37A1, SLC38A7, SLC38A8, SLC39A11, SLC39A8, SLC44A3, SLC45A3, SLC47A1, SLC4A11, SLC52A3, SLC6A18, SLC6A20, SLC6A9, SLC7A8, SLC9A8, SLCO2A1, SLF1, SLX9, SMARCD3, SMIM17, SMIM26, SMPD1, SMUG1, SMYD2, SMYD3, SNN, SNORC, SNX13, SNX25, SNX4, SNX6, SOCS2, SORBS1, SORBS3, SORL1, SOWAHB, SOX4, SOX6, SP1, SP100, SPACA6, SPACA7, SPATA7, SPHK1, SPNS3, SPON1, SPRING1, SPTBN4, SQLE, SRRM3, SRSF10, SSB, SSPN, SSTR5, SSUH2, ST3GAL4, ST8SIA6, STARD5, STEAP3, STK3, STMN4, STRIT1, STRN4, STT3B, STX18, STXBP6, SUPT20H, SUPT7L, SURF4, SUSD2, SVOP, SWAP70, SYCE1L, SYDE2, SYNDIG1, SYNM, SYPL1, SYT13, TAF1C, TAGLN2, TARBP1, TAS1R2, TAS2R1, TASOR2, TATDN1, TBC1D3B, TBC1D8, TBR1, TBX3, TCEA2, TEAD3, TENT5A, TEX14, TEX2, TEX44, TEX53, TFCP2L1, TFDP1, TFIP11, TGFBR3, THAP12, THBS1, THOC3, THY1, TIMCC, TINAGL1, TIPRL, TLCD1, TLCD5, TLDC2, TLR5, TLR9, TM9SF2, TMA16, TMBIM6, TMC1, TMCC2, TMEM119, TMEM141, TMEM184A, TMEM208, TMEM216, TMEM222, TMEM230, TMEM248, TMEM35B, TMEM52, TMEM54, TNFAIP8, TNIP3, TNNC1, TNPO1, TNPO2, TOB2, TOMM20L, TOMM7, TP53I11, TP63, TPBGL, TPM4, TPRKB, TRADD, TRAM1, TRANK1, TREX1, TRIB1, TRIM56, TRIM9, TRIO, TRIT1, TRMU, TRPM3, TRPM6, TSEN2, TSLIG2, TSLIG3B, TSPAN14, TSPAN2, TTC23L, TTC32, TTC34, TTLL7, TUBB4B, TUBGCP2, TXNRD2, UBA3, UBE2V1, UBE3A, UBIAD1, UBR3, UBXN1, UBXN8, UGGT1, UGT1A5, ULK2, UMPS, UNC13D, UPF3A, UQCC6, USP10, USP16, USP30, USPL1, UXS1, VDAC2, VGLL4, VMA22, VOPP1, VPS16, VPS54, VPS8, VRK2, VSX2, VTA1, WASF3, WDR70, WNT10B, WWC1, WWC2, WWOX, XIRP2, XRCC5, YAF2, YIPF4, YJEFN3, YY1, ZBED1, ZBTB18, ZBTB24, ZBTB26, ZBTB34, ZBTB46, ZC3HC1, ZCCHC17, ZCCHC2, ZDHHC11B, ZFAND3, ZFC3H1, ZFP14, ZFP30, ZG16B, ZMAT4, ZMAT5, ZMIZ1, ZMPSTE24, ZNF185, ZNF214, ZNF221, ZNF281, ZNF287, ZNF317, ZNF343, ZNF404, ZNF45, ZNF518A, ZNF529, ZNF564, ZNF608, ZNF609, ZNF622, ZNF662, ZNF699, ZNF705G, ZNF706, ZNF771, ZNF778, ZNF780B, ZNF793, ZNF850, ZNHIT3, ZP3, ZSCAN4, ZSWIM6
